Paper: PMC11117922
Gene lists read by software from the paper's tables and supplementary files (Rummagene). Names were converted to human gene symbols, whatever the organism studied; row order is not kept.

Column: biomedicines-12-01112.nxml-Table_1-Gene
Genes (15): SUMF1, SULT2B1, ALOX12B, TGM1, SERPINB8, TCHH, ST14, PNPLA1, NIPAL4, LSS, ABCA12, RIN2, TGM5, STS, ALOXE3
